Paper: PMC11257960
Source: Rummagene, which extracts columns of genes from supplementary tables. Genes are given as human symbols even where the study used another organism, and not in the table's order.

Column: 41417_2024_773_MOESM5_ESM.xlsx-TableS3-Supplementary_Table_S3_Annotation_of_the_candidate_genes_extracted_from_data_analysis
Genes (7): C1GALT1, CHSY1, SACM1L, CHD1, TSLIG3A, ANGEL2, TCEAL8
